Gene lists read by software from the paper's tables and supplementary files (Rummagene). Names were converted to human gene symbols, whatever the organism studied; row order is not kept.

Genes (11): ADAM10 ALB CALN1 CD81 CPA3 GNLY GSTT2 KCNJ5 PSMD10 RAB3D RBM10
Column: diagnostics-15-01028.nxml-Table_3-Gene_Name

Genes (6): ALB CD63 CD81 CD9 MMP9 PSMD10
Column: diagnostics-15-01028.nxml-Table_4-Gene_Name

Genes (11): C2CD4C C6orf141 CDKN1B CENATAC CEND1 DYNLT5 SKA3 SMIM8 TIGD6 TIMM22 YPEL3
Column: diagnostics-15-01028.nxml-Table_5-Gene_Name

Genes (8): BRF2 CCDC43 MAP3K7CL MRLN RS1 SSX1 TAF11L2 UPF3B
Column: diagnostics-15-01028.nxml-Table_6-Gene_Name

Genes (25): ADAM10 ATG4C BAG2 BLOC1S1 CANT1 CCBE1 CD81 CDKN1B COPS5 CRX CSTF1 DIRAS1 KCNC4 MPZ ORM1 PARP15 PPIA PRKCH PTPMT1 REXO2 RPS27 TEKT3 TIMM22 VAMP8 ZNF114
Column: diagnostics-15-01028.nxml-Table_7-Gene_Name

Genes (6): ADAM10 CD63 CDKN1B MMP9 SRSF6 VAMP8
Column: diagnostics-15-01028.nxml-Table_8-Gene_Name

Genes (11): ADAM10 BRF2 CALML5 CD81 CLEC2B EFNB2 FTL NDUFB1 RBMX SSX1 SUMO3
Column: diagnostics-15-01028.nxml-Table_9-Gene_Name

Genes (6): ADAM10 BNIP3 BRF2 MMP9 NDUFB1 SRSF5
Column: diagnostics-15-01028.nxml-Table_10-Gene_Name

Genes (20): ACSM3 C11orf97 CLK3 EPHX4 FSAF1 GLRB OCM P2RX3 PNLIP PPHLN1 PRAMEF9 PRDM12 SHE SNTA1 SOCS3 TNFSF14 ZKSCAN8 ZNF451 ZNF585B ZNF630
Column: diagnostics-15-01028.nxml-Table_11-Gene_Name

Genes (50): ACADM AHSG ALB APOA1 BMP1 C3 CACNG8 CKMT2 COG4 CRYAB EHHADH ERC2 EXOC8 FAM50A FARSB FBF1 FGA FGB HBB HIF1AN HMOX1 HP HPX ITIH4 ITPR2 KIFC3 KRT6A KRT6B MMAB MRPL52 MTHFD1 MYO3B OCM PCNT PPHLN1 PRDM12 RANBP3 SERPINB7 SNTA1 TF TNFSF14 TTR UBA52 VPS13A ZKSCAN8 ZNF451 ZNF585B ZNF622 ZNF630 ZNF638
Column: diagnostics-15-01028.nxml-Table_12-Molecular_Functions

Genes (43): A2M ABCB7 ACSM3 ADAM10 AMBP ATR BANF1 BMP7 CACNA1A CAPN2 CD81 CFH CLK3 CLU CRYAA FGG GATM GLRB GSN HAGH IGF2R IL16 KCNIP3 KIF20B KIF3B KRT1 MAEA P2RX3 PHB2 PIBF1 PLB1 PNLIP POLR2D PPM1A RAB24 RABGAP1L RPL28 SKIC2 SOCS3 SPTBN2 TOR3A VAV3 ZAP70
Column: diagnostics-15-01028.nxml-Table_12-Gene_Name

Paper: PMC12026271
